Paper: PMC2757650
Gene lists read by software from the paper's tables and supplementary files (Rummagene). Names were converted to human gene symbols, whatever the organism studied; row order is not kept.

Column: v1.xml-Table_2-Unnamed_3
Genes (5): PADI4, PTPN22, STAT4, HLA-DRB1, CTLA4
